Paper: PMC9923888
Source: Rummagene, which extracts columns of genes from supplementary tables. Genes are given as human symbols even where the study used another organism, and not in the table's order.

Column: idi-2-248.nxml--Sensor
Caption: inflammasome sensors that recognize nucleic acids and protein components associated with or generated from HIV-**1**  Inflammasome sensor for HIV-1NLRP3IFI16CARD8NLRP1NLRC4AIM2
Genes (6): NLRP3, IFI16, AIM2, CARD8, NLRP1, NLRC4
